Gene lists read by software from the paper's tables and supplementary files (Rummagene). Names were converted to human gene symbols, whatever the organism studied; row order is not kept.

Genes (62): ADAM15, ADAR, APOC1, APOC2, APOC4, APOE, AQP10, ARHGEF2, ASH1L, ATP8B2, BGLAP, CHRNB2, CKS1B, CLPTM1, DCST1, DCST2, DPM3, EFNA1, EFNA3, EFNA4, FLAD1, GBA1, GLMP, GON4L, HAX1, KCNN3, KHDC4, KRTCAP2, LAMTOR2, LENEP, LMNA, MSTO1, NECTIN2, PAQR6, PBXIP1, PMF1, PMF1-BGLAP, PMVK, PVR, PYGO2, RAB25, RIT1, RUSC1, RXFP4, SEMA4A, SHC1, SHE, SLC25A44, SLC50A1, SMG5, SSR2, SYT11, TDRD10, TMEM79, TSACC, UBE2Q1, UBQLN4, VHLL, YY1AP1, ZBTB7B, ZFPM1, ZNF225
Column: 41598_2019_43458_MOESM1_ESM.docx-4-Gene
Caption: From Cohort **1**  Supplemental material

Paper: PMC6504850
